Paper: PMC8352633
Gene lists read by software from the paper's tables and supplementary files (Rummagene). Names were converted to human gene symbols, whatever the organism studied; row order is not kept.

Column: pgpm-14-955.nxml--Gene
Caption: including Phase I and Phase II drug metabolizing enzymes, drug transporters and drug targets (**Table 2**)  List of Genes and Polymorphisms Analyzed in the Patients’ CohortABCB1ABCC1ABCC2ABCG2SLCO1B1SLC15A25-HTTCYP1A1CYP1A2CYP2A6CYP2B6CYP2C8CYP2C9CYP2C19CYP2D6CYP3A4CYP3A5COMTEPHX1NAT1NAT2TPMTUGT1A1UGT2B17DRD2DRD3HTR2AHTR2COPRM1
Genes (28): CYP2D6, UGT1A1, TPMT, SLCO1B1, CYP2C9, CYP2C8, CYP2C19, CYP3A5, NAT1, COMT, OPRM1, SLC15A2, NAT2, CYP2B6, CYP2A6, ABCB1, HTR2C, CYP1A1, EPHX1, HTR2A, DRD2, CYP1A2, ABCC2, ABCG2, DRD3, ABCC1, UGT2B17, CYP3A4
